Gene lists read by software from the paper's tables and supplementary files (Rummagene). Names were converted to human gene symbols, whatever the organism studied; row order is not kept.

Genes (13): TTLL9, TTLL13, TTLL2, TTLL1, TTLL10, TTLL3, TTLL6, TTLL11, TTLL8, TTLL12, TTLL7, TTLL5, TTLL4
Column: v1.xml-Table_II-Enzyme

Paper: PMC3459347
